Source: Rummagene, which extracts columns of genes from supplementary tables. Genes are given as human symbols even where the study used another organism, and not in the table's order.

Genes (1074): SF3B1, CACTIN, RCC1, ZCCHC9, UFD1, THOC7, CIAPIN1, MED28, PRPF6, MCM2, DBR1, CDC123, TPX2, RSL1D1, PSMC2, RFC4, TPT1, UBAP1, EIF3F, EIF5, EIF3D, PRPF38B, EXOSC5, BRF2, CPSF4, RPL18A, EIF3I, USP36, SRCAP, DYNC1I2, NPAT, CEBPZ, EIF5A, LUC7L3, KPNB1, PSMA7, ARIH1, SMNDC1, UTP20, PSMA1, HYPK, ATP6V0B, GOSR2, TBCC, DDX42, EIF4E, RPLP1, GMPPB, FBXO5, GRPEL1, TMEM258, SNAPC4, AATF, RPN1, SRP19, RPL13A, RPL13, SMC1A, PAFAH1B1, COPB1, BUB1B, SF3A2, RACK1, CTR9, METTL16, RPL5, CENPE, MTOR, WDR74, RBM8A, POLR3A, HDAC3, NOC3L, PRELID1, TFIP11, POLR2B, RPL32, DDX21, PSMD3, ZBTB11, COPB2, RPS19, FNTB, UBA1, SRSF2, KARS1, PPP1R2, SART3, RPL4, EIF2B2, CMTR1, RPP30, GEMIN5, RPS6, TICRR, PDCD2, RPS21, COPS3, PSMG3, MED4, HUWE1, SNRNP27, CKAP5, LSM11, RPL35, CLNS1A, RPS13, EWSR1, POP5, GTPBP4, RPS23, TUBA1C, SKP1, RPL10, RPP14, TARDBP, FDX2, PHB1, MIS18BP1, DDX10, EIF1, LSM6, EIF3B, GGTLC2, EIF3H, RPS25, RPL18, EEF2, MED22, PMPCB, UPF2, EIF3M, MAT2A, HINFP, PRPF31, LAS1L, UTP15, GEMIN4, ISY1, BRD4, BYSL, MYBBP1A, CCDC59, PPWD1, PCF11, SNRPD1, LONP1, HAUS6, RAD21, RPL31, TIMM13, MYC, RFC3, SENP6, SMG1, ALYREF, DKC1, POLE2, TRAPPC4, UBE2N, PES1, SRSF11, PPIL4, YAE1, HAUS3, DCTN4, PTPN23, TUBA1B, DDX18, LSM7, AAMP, RUVBL1, TRAPPC11, CHERP, RPL34, ANAPC5, PSMC6, CIAO1, DHDDS, PMPCA, IMP4, RPL27, SLC35B1, PFDN6, LYRM4, MAD2L2, URI1, ARGLU1, ESF1, TBCB, TRAPPC5, FIP1L1, TONSL, CTDP1, RPL7L1, PPP1R7, UBTF, ZNF492, CPSF1, SART1, HAUS4, EIF2B1, SF3B3, RINT1, SAE1, H2BC6, NUP205, POLR1B, U2SURP, RPS20, TRIAP1, GNL2, UBR4, CHMP6, TSG101, CDC20, WEE1, SF1, HARS1, GTF2E1, WDR82, DTL, HAUS8, RFC2, YRDC, MFAP1, CARS1, NUS1, IMP3, MEPCE, SNRPE, CDC27, PDRG1, RIOK2, EFTUD2, KANSL2, RARS1, SMU1, H3C13, SNRPF, NUP155, RPS5, RPS3, SNRNP200, TTI1, ARMC7, RPAIN, POLR3H, ILF2, TIMM23, SLC39A7, PAK1IP1, GPN2, MMS22L, MED18, ALG14, TSR1, TOP1, TRMT112, SRBD1, GPN1, RNGTT, HNRNPC, NUTF2, ECT2, GNL3L, MED11, NIFK, RPS27A, ATP6V0C, POLD3, SIN3A, RPS15, MAD2L1, TRAPPC1, WDR7, TAF1C, KIF18A, DDX55, NUP214, MCRS1, UBL5, MCM6, ELP6, SYS1, H2BC9, DDOST, SNRNP25, SNW1, RIOK1, CCT4, NUDC, DDX51, YBX1, MRTO4, SPDL1, DAD1, XPO1, WDR43, SPCS2, PNO1, GTF2H4, HNRNPL, RPF2, MDN1, NOL7, TNPO3, RPS24, PDCD11, COPS5, PPIA, CSNK2B, HYOU1, GGPS1, SFPQ, EBNA1BP2, SRSF1, RPL10A, LCE2A, MTBP, ATP6AP1, POLR2L, UBE2I, NAA50, FTSJ3, CTCF, UPF1, CENATAC, LSM3, SS18L2, CDC23, YJU2, PSMD7, PCBP1, UTP18, PPA1, HNRNPM, ATP6V0D1, NCBP2, GTF2E2, LRR1, POLR3K, BOP1, DDX49, LSM2, RABGGTB, PSMD12, SNAPC3, POP4, SLC7A6OS, EIF2S3, GRWD1, EIF1AX, MTREX, CNOT3, ZNF207, DDX27, BUD23, NRDE2, CCT6A, DDX56, CWC22, POLR3F, NEDD8, SNAPC5, SMC3, OSGEP, CCNA2, SNRPG, PPP1R10, CDC73, SNRNP70, VPS25, RPL35A, RPS14, NSL1, POLR1F, HNRNPH1, AURKB, RPL30, TIMM44, RPS29, NELFB, CDK7, TPR, URB1, XRN2, GARS1, DCTN6, SDE2, RPAP1, ATP6V1A, IK, SF3B2, KRR1, MAK16, SUGP1, WDR18, AK6, NCAPG, RBM25, NOC4L, ZMAT5, WDR70, MCM3, IGBP1, PHF5A, RBBP6, SEC13, MMS19, HNRNPK, RBMX2, SPRTN, TOP3A, PRIM1, ACTR10, GAPDH, GTF2H1, RPA3, SNAPC1, INO80, SNRPA1, PSMA6, INCENP, PRMT5, MED30, ANAPC4, TRAPPC3, SNRPD2, NUP107, GTF3C2, EXOSC7, EIF2S2, CDK1, AFG2B, SDAD1, RPL17, USP5, INTS5, SYMPK, TXN, POLR3E, BCAS2, DPH3, SRSF7, TUT1, VARS1, TAF10, EXOSC4, CCNH, CCNK, CDCA8, ACTL6A, RFC5, PSMD13, PLRG1, RBX1, INTS1, POLA2, DARS1, RAN, HEATR1, ATR, MARS1, RPP38, NOP10, NACA, BUD31, MCM4, ELP1, PRC1, RPL11, GINS2, YARS1, SMC4, THOC2, EXOSC3, TAF5, IARS1, MRPL34, GTF3C1, SNRNP35, COPG1, HJURP, RRP9, VMP1, TTC1, STX18, ETF1, MCM3AP, ABCE1, PDCD7, MED17, GBF1, SPCS3, RPL8, IARS2, WARS1, RNF20, TUBG1, SACM1L, RAD51, KIF11, SSRP1, PRPF4, THOC1, GPN3, RPTOR, EIF6, POLD1, CDC16, ABT1, UBE2M, SASS6, CDC7, PRPF3, ROMO1, CCT8, H2BC5, RAE1, MPHOSPH10, SARS1, ESPL1, EIF3E, ZPR1, TIMELESS, PSMB1, EIF2B3, XRCC5, RPS4X, CRCP, MED8, WDR25, USPL1, CENPW, COPE, RPL23A, CENPN, RPLP0, RNMT, RRS1, RPL6, ANAPC2, LTO1, POLR2G, RPA1, SRP9, RPL3, SMG6, EIF1AD, HAUS5, TOP2A, SGO1, VCP, NAT10, PSMC4, CDC37, ANAPC10, ATP6V1B2, RPS8, HCFC1, MZT1, SF3A3, EXOSC6, PDAP1, OIP5, DYNC1H1, GUK1, ELP3, RPL37A, POLR1A, RPS9, RPS2, CINP, PSMB6, CAPZB, TCP1, SNRPD3, ALG1, RPS18, CLP1, TINF2, DIS3, WDR33, RPL36A, NUP88, ZNF830, TRRAP, YKT6, RPS7, PKMYT1, NUF2, RPL7A, RBM17, POLD2, RBBP5, CDC6, PABPN1, H2AC17, NUBP1, SHQ1, GINS3, TARS1, PAXBP1, RPL26, RPAP3, LETM1, CPSF6, COPZ1, SRP68, DUT, RTF2, UBE2L3, NOL10, OGT, ERH, POLR2D, AFG3L2, SCFD1, POLE, DTYMK, INTS7, RPL9, RNF113A, GFER, DDX24, RRP1, GTF2B, UTP6, ALG13, KAT8, SURF6, RPL37, SRRT, NDC80, PSMD4, NSA2, CDC5L, PSMD1, RABGGTA, GEMIN6, H2BC13, CLTC, INTS11, CENPA, FCF1, RPF1, POP1, TBL3, SF3A1, DHX8, H2BC15, CDC45, NUP160, TANGO6, RSL24D1, RPS16, NOP2, DHX16, FNTA, VPS18, DCTN3, NAA15, NCAPD2, U2AF2, INTS3, PRPF40A, BUB3, RRP12, LSG1, GPS1, NCAPH, DHX33, NPLOC4, RRM1, TUBGCP5, MIS12, TXNL4B, COPS2, NCBP1, BRF1, ABCB7, PDPK1, PCBP2, RBM22, CCT7, H2BC11, ANKLE2, SNF8, ALDOA, PSMA5, ATP6AP2, THOC3, NOP56, NMD3, PSMC3, INTS8, SRP54, RPA2, PUF60, COPS6, PSMA4, PCID2, DDX20, UTP25, BIRC5, CHAF1B, DHPS, DNAJC17, EXOSC9, SRP14, GTF2A1, RCL1, YEATS4, SAP18, MED6, ERCC2, CHEK1, ZBTB17, DPAGT1, ILF3, RNPS1, SRSF3, PSMB4, HTATSF1, CIAO3, BANP, WDR3, DHX9, PRPF8, HAUS7, DIMT1, DHX15, PNN, CCT5, PSMB3, NOP14, PHAX, NFYC, CIAO2B, RBM19, SSU72, EIF4G1, RPSA, PPP1R12A, HSPA9, POLR3C, EIF3A, AURKA, ZMAT2, EP400, NSF, TOPBP1, PAM16, AIRIM, NOP9, CTNNBL1, AFG2A, KIF23, DDX23, GPKOW, NOL6, PSMC5, EIF2S1, POLR2E, RRP15, CENPC, MED26, NUP43, RBBP8, WDR5, SPC25, SPOUT1, COPS4, PGAM1, MVK, SOD1, PSMA3, NOP58, RNPC3, ACIN1, ZNHIT2, TUBGCP6, LSM5, NOP16, CMPK1, TTC27, PPP1R8, MASTL, SMC2, ABCF1, ATP6V1H, PWP2, AKIRIN2, SEC61G, UTP11, AQR, RAD17, FARSA, NLE1, CENPK, IFITM3, GINS4, CDT1, LSM4, NOB1, TRNT1, NFS1, BRIX1, PSMD2, SLU7, EIF3G, NOL8, XAB2, TAF6, SON, HNRNPU, TUBGCP4, LARS1, UGT1A6, HSPE1, WDHD1, XRCC6, ATP6V1E1, ELAC2, RTF1, FARSB, DDX47, WDR55, ECD, PSMC1, PSMD6, TAF8, PAF1, CRNKL1, KIN, RBMX, EIF2B4, PCNA, RPS28, TUBGCP3, SEM1, AGAP6, UBA2, EFL1, PPIL2, NOL9, PSMB2, SNRPB, CSE1L, DHX37, CCT2, SMG5, PMF1, RACGAP1, PHB2, NUP93, RBM14, SUPT5H, DDB1, ATP6V1G1, VPS28, EIF2B5, IPO11, SEC61A1, NVL, ISCU, NELFA, THOC5, UBA3, TTI2, RBBP4, RPS12, TRAPPC8, PLK1, CFAP298, SUPT6H, RPL27A, DONSON, SUPT16H, PSMG4, HMGCS1, CHMP2A, DDX41, UBA52, PSMB7, MRPS21, SNUPN, NUP133, YARS2, RPLP2, PPP1R11, ERCC3, FBL, ESS2, RPL36, SBDS, RPL38, TUBB, ATP2A2, POLR2I, WDR12, CSTF3, PREB, NRBP1, RPP40, CCDC86, NOC2L, UXT, ARL2, H2AC16, SEH1L, ANAPC11, DCTN5, GTF2F2, GTF2A2, NRF1, PPAN, RRP7A, PRMT1, ISG20L2, POLR2H, ANAPC1, SNU13, DNAJC8, POLR2C, RPS15A, ORC6, COG3, RPL14, PFDN2, TSR2, IPO7, RPL19, INTS4, MCM5, MED14, RPL24, NIP7, TIMM10, CCT3, SPC24, RBM39, GINS1, USP39, COPA, TUBGCP2, PLK4, CDK9, TAF7, GSPT1, TOMM40, HSPD1, RPL7, NAPA, PRPF38A, RPP21, TOMM22, RPS11, PPP1CB, ELP5, UTP4, FAU, ZC3H8, SNRPC, PSMB5, CHAF1A, NARS1, DCTN2, SUPV3L1, HAUS1, NUDT21, ALG2, PRPF19, POLR1C, RUVBL2, RPL23, NUP62, POLR3B, INTS2, RMP64, RPL15, PRELID3B, H2AC20, SRP72, NUCLEOLIN, EXOSC2, ELL, CPSF3, DNAJA3, AHCTF1, NAA10, ALG11, MCM7, SAP30BP, SBNO1, NUP85, NOL12, TSLIG1, PSMA2, VIRMA, TMA16, ACTR2, COPS8, NEDD1, CDC42, SETD1A, EXOSC8, BMS1, GNL3, NXF1, NOPCHAP1, KCMF1, SNAPC2, ATP5MF, ELOB, PELP1, H2BC4, WDR75, POLR2K, EEF2KMT, PSMD11, ZBTB35, CHD4, MIS18A, ORC1, PSMD14, TBCD, WDR46, UQCRH, DDX54, MED20, SF3B4, TXNL4A, HSPA5, RANGAP1, SF3B5, CPSF2, CHCHD4, RRN3, BANF1, IPO13, NKAP, PGS1, CDCA5, GTF3A, SRRM1, KANSL3, PPP4C, RPL12, RPAP2, EIF4A1, ATP6V1F, DNM2, EEF1G, EIF4A3, LTV1, HMGCR, INTS9, EEF1A1, SFSWAP, WDR77, DMAP1, WBP11, ARCN1, STX5, DYNLRB1, NPIPA5, POLR2F, RHOQ, FEN1, SYF2, AARS1, THAP1
Column: 12864_2021_8129_MOESM1_ESM.xlsx-ADaM-Gene

Genes (1028): CWC22, RACK1, UBE2I, CPSF2, GEMIN5, SNRNP27, RRP9, CHAF1B, NUP85, PNN, CHAF1A, ACTR2, VPS25, BRIX1, EXOSC6, RPS2, NUS1, HNRNPH1, SFSWAP, RPP38, NFS1, TARDBP, ELL, THOC5, CIAPIN1, POLR2H, HMGCS1, LSM3, EBNA1BP2, PSMB7, MCM3, EEF2, GINS1, PRPF8, ZNHIT2, POLR2L, PCBP2, CCT6A, SNAPC5, TRNT1, COPB2, GSPT1, AURKA, HAUS3, CCNH, MAD2L2, CTDP1, WDR46, PSMB1, LETM1, UBE2L3, DUT, DMAP1, RPS9, IPO7, RBM14, MED18, NUBP1, RHOQ, SAE1, UPF2, SIN3A, AK6, DTYMK, NOP56, SYS1, HSPE1, RPL7, KANSL2, TPT1, YARS2, PPIL2, PSMB5, TRAPPC3, SLC39A7, RPAIN, TUBG1, PGS1, PSMC6, RMP64, PRELID1, WDR75, BUD31, SSRP1, SRP19, UBR4, GINS3, NLE1, TFIP11, MAD2L1, AAMP, HJURP, TNPO3, TRAPPC11, SURF6, PSMC2, LSM7, THOC3, CMTR1, PFDN6, ELAC2, NCBP1, KRR1, SAP18, NDC80, NIP7, MTOR, MCM7, FDX2, HYPK, SNAPC2, SPCS2, BANP, MAK16, PSMA3, LSM5, RPS7, DHX15, INTS8, TIMM10, SBDS, PPP1R12A, CENPN, POLR2G, TMA16, CDK7, PLK4, NOC4L, SEC61G, PRPF4, SNAPC3, RPL34, MED6, RBM39, NFYC, POLE2, HNRNPU, PRPF19, PDCD2, POLR2F, SMU1, WDR25, RPS18, RPP30, NELFA, CHMP2A, ATP6V1G1, NOL6, PPP1R10, STX5, MRPS21, EIF1AD, EXOSC2, ARMC7, GPN2, PDCD7, HINFP, TPR, SUPT6H, EIF2B2, BOP1, CHD4, FBXO5, NRDE2, SMG1, CDC45, CENPK, CHMP6, TAF1C, RPS20, RPS16, RBM22, ILF2, LUC7L3, TBCC, FARSB, PRMT5, PSMD7, MED14, SLU7, TSG101, MCM6, SPC25, ATP6V1A, FTSJ3, EIF2S2, NIFK, PFDN2, POLR3K, COPZ1, ARL2, CDC20, SUPV3L1, YKT6, RPA1, DYNC1I2, ATP6AP1, SF3B3, RPL15, CDC37, EXOSC3, COPS6, RPTOR, PRMT1, HAUS5, RCL1, GBF1, SASS6, RPL4, DYNC1H1, SACM1L, WEE1, PPP1R11, MCM3AP, TUBGCP6, GTF2A1, ORC1, TRAPPC8, PSMC3, PTPN23, PSMA7, DCTN5, OSGEP, RCC1, ATP6V0C, ABT1, PSMD12, RABGGTB, GTF3C1, MCRS1, GTF2A2, EIF2B3, SF3A1, RPL18A, BMS1, DDX54, SUPT5H, TOPBP1, CMPK1, AIRIM, PDPK1, PMF1, MED11, NCAPH, RPS8, NUP62, RPS15, DDB1, ARCN1, RPS25, EIF4A1, EIF3G, MIS18A, POLR1B, SPCS3, PELP1, NUDT21, POLR1F, PMPCA, MAT2A, RPLP0, MCM2, UQCRH, HDAC3, SBNO1, BANF1, DHX8, EIF2B1, SEH1L, CENPW, SNAPC4, TAF6, EIF4G1, AHCTF1, PAF1, ABCF1, EEF2KMT, CCT7, ROMO1, LAS1L, RBBP5, UTP4, SNAPC1, HCFC1, NEDD1, CENPC, MTBP, PES1, PSMG4, RPL31, USPL1, NRF1, HSPA5, NELFB, WDR77, INTS5, RPA3, PAK1IP1, GTF2B, TONSL, CDC23, EIF3E, DNAJC8, RPL3, DIS3, COPS3, WDR5, KIF18A, ANKLE2, PSMA6, POLD1, HAUS7, RSL1D1, RPS11, U2AF2, INO80, RPAP1, POLD3, URI1, NAA10, RNF20, RPL9, ARGLU1, ACIN1, RFC3, VCP, UTP15, POLR3A, AATF, NOP10, TUT1, NUP88, HNRNPC, INTS9, PABPN1, SNF8, DKC1, SPOUT1, RPL10, METTL16, ALG14, ATP6V0B, INTS1, CENPE, TUBGCP5, CDK1, SMC3, UBA52, DNAJA3, PPA1, RPL18, HTATSF1, RAE1, PPP1CB, YEATS4, MED26, TXNL4B, CENPA, CRCP, THOC1, PCID2, INCENP, EIF3A, SGO1, RPS15A, COPS2, KANSL3, GTF2E1, GRWD1, NSL1, XAB2, TTI1, PSMB3, DTL, USP36, PLRG1, NCBP2, GINS4, LONP1, LSM6, ERCC3, DDX56, WDR3, TSR2, RPL32, PWP2, CTNNBL1, TXNL4A, DDX20, EIF3H, KAT8, PSMD1, RIOK1, NOP2, SNRNP35, XPO1, DPAGT1, RPL30, ERH, ALDOA, PSMA5, DIMT1, CPSF1, DONSON, CIAO1, PPP1R2, DAD1, SNUPN, PRPF6, COPS4, ZMAT2, SRSF3, UBA2, LSM2, SNRNP200, SRBD1, PPWD1, NOB1, SFPQ, RSL24D1, SNRPG, DNM2, WDR12, SRRT, HAUS4, RBX1, MZT1, HEATR1, SNRPA1, ACTL6A, TANGO6, RPS24, SDAD1, UXT, CRNKL1, CKAP5, IPO11, SNRPF, RRN3, SON, PUF60, BRF2, MASTL, SMG5, LSM4, EIF2S3, CLNS1A, GEMIN4, TAF8, RPS6, ANAPC10, USP5, RUVBL1, NOP16, TMEM258, PHF5A, EIF2S1, MMS22L, FCF1, CACTIN, PAM16, IMP4, KIN, TOP1, ABCE1, RIOK2, PRPF3, U2SURP, SNRPC, TUBGCP2, RPLP2, ATP6V0D1, NRBP1, RUVBL2, TTC27, NUCLEOLIN, MRTO4, RANGAP1, RRP15, CDC73, PSMA1, DCTN2, CCDC86, TTI2, GPS1, RNMT, NKAP, COG3, CENATAC, DPH3, SDE2, PSMD13, BUB1B, SRP14, CPSF3, SNRPD2, GTF2H4, RPL37, PNO1, ZBTB17, AFG2B, BIRC5, PSMD2, DDX24, SF3B4, TRMT112, CCNK, FIP1L1, SNW1, SNRPD1, EIF5, MPHOSPH10, WDR55, SRSF1, ZNF830, RPS4X, CCT2, RPL19, RPAP3, GPN3, BYSL, UTP18, CDC5L, EFTUD2, PRIM1, MCM5, UBE2N, XRCC5, PRPF38A, PSMD6, RBM8A, YBX1, CSTF3, HUWE1, DDX10, UTP11, SYF2, ALG2, PPP1R7, SMC4, CTR9, GNL2, POLR2C, CINP, CPSF4, RPS21, RPL5, NPLOC4, PAFAH1B1, NOL12, SART3, MED20, RPL38, UBTF, GTPBP4, NAA50, WDR82, POLE, PSMA4, ATP6V1H, LCE2A, THAP1, CCT8, EWSR1, MED17, KIF23, ZNF207, NOL10, RPS27A, RPS29, RPL14, RRP12, POLR2D, PMPCB, SF3A3, GAPDH, TIMM44, DDX42, GTF3C2, SENP6, CDC6, NAT10, EIF3M, ZCCHC9, OGT, ETF1, NUP155, PCBP1, SF3A2, CPSF6, TXN, SMNDC1, TUBA1C, NOL7, UPF1, AKIRIN2, WDR43, SHQ1, POP4, ISG20L2, TUBGCP4, DHDDS, NUDC, INTS3, RPL36, ANAPC2, IMP3, RPL17, HAUS1, SPDL1, DCTN6, CCNA2, SMC2, KIF11, RPS28, RFC4, POLR3C, RNPS1, COPG1, RRP7A, DDX18, FNTB, SUPT16H, DNAJC17, NXF1, TBCB, RPL24, PKMYT1, NSF, EIF3F, ZMAT5, RPS19, DBR1, DCTN4, CNOT3, SRCAP, CCT4, ANAPC5, PSMC5, IARS2, TINF2, TSR1, ZPR1, PRPF31, CSE1L, WDR33, TSLIG1, IGBP1, MYBBP1A, TOP2A, GNL3L, TOP3A, ELP6, POLR3F, AGAP6, EEF1G, COPE, ESF1, DDX55, EIF6, SNRPD3, RPA2, TBCD, DDX27, CDC27, MED22, ABCB7, THOC2, ATP6V1E1, LRR1, SS18L2, UBE2M, RAD21, RRP1, EIF3I, SRP54, DHPS, RBM17, PSMD4, RPL7A, ESPL1, GNL3, PSMC4, ATP6V1F, NEDD8, NAA15, TAF7, LSG1, YRDC, AFG3L2, RPN1, TRIAP1, SPC24, DDX49, CDC7, GMPPB, TIMELESS, DHX33, MDN1, POLR1A, RPL27A, ELP5, MMS19, PSMG3, WDR18, RPL13, RPF2, SRSF2, EIF3D, NUTF2, WDHD1, TRAPPC1, LSM11, TIMM13, TUBA1B, SRSF11, PREB, MFAP1, EXOSC8, NUP43, RPSA, SKP1, SNRNP70, LYRM4, SSU72, NOPCHAP1, EIF3B, LTV1, SNRPE, EXOSC4, ANAPC4, EP400, RNPC3, EXOSC7, FARSA, RPL8, BCAS2, SART1, POLR2B, SPRTN, RTF1, RAD51, SLC7A6OS, SRRM1, SNRPB, SEC61A1, RPF1, RFC5, SAP30BP, GGTLC2, CLTC, CSNK2B, RPLP1, NOP58, VMP1, ECT2, GTF2H1, ALG1, VPS28, NUP205, CCT5, PSMA2, SOD1, CDC123, UBAP1, PPIA, RPL36A, GFER, IPO13, RBMX, ZBTB35, CDCA5, POLA2, GOSR2, TUBB, FBL, ECD, RPS3, URB1, COPS8, RPL7L1, HAUS8, MED30, HSPA9, STX18, SLC35B1, NUP160, CHERP, NOP9, RPL11, PHB1, CHCHD4, POP1, GUK1, MVK, RRM1, ELP3, HYOU1, RBBP8, PSMB6, NPAT, TRRAP, UBA3, EEF1A1, GEMIN6, SMG6, RPL12, EIF2B5, RPL6, RRS1, USP39, NOP14, BRF1, NUP93, PRPF40A, NOC2L, PSMD11, EIF4A3, RBMX2, PSMB2, ZBTB11, RPS23, PDAP1, POP5, WBP11, ISCU, PCNA, IK, EIF1, ZNF492, COPB1, DHX37, ACTR10, MCM4, ANAPC11, TRAPPC4, ATR, MED8, RACGAP1, PCF11, DDX41, MYC, RPL23, PLK1, TUBGCP3, PSMC1, AURKB, SCFD1, PRPF38B, UTP6, SRSF7, POLR2E, WDR7, EXOSC5, DDX23, ISY1, RPL13A, SMC1A, GPN1, ANAPC1, INTS2, ALG11, CCT3, HSPD1, XRN2, RPS5, RPP40, HMGCR, NUP107, FEN1, TOMM40, PRC1, CDT1, GTF2F2, RABGGTA, SRP72, UBL5, WDR70, SF3B2, ATP6AP2, ORC6, ATP6V1B2, NPIPA5, DHX9, ATP2A2, POLR2K, AFG2A, ALYREF, CHEK1, POLR1C, ALG13, CDK9, HNRNPK, CCDC59, POLR2I, RAN, NMD3, PGAM1, PPIL4, SF3B1, COPA, PPP4C, TCP1, RINT1, TICRR, CTCF, DDX21, RAD17, TPX2, THOC7, RPP14, NSA2, KPNB1, MED4, DCTN3, NUP133, CDCA8, PRELID3B, DHX16, HAUS6, SETD1A, NACA, BUB3, IFITM3, RFC2, NCAPG, CEBPZ, RPL37A, EIF5A, RPL35A, POLR3H, NUP214, NOL8, DDOST, DDX47, SEC13, EXOSC9, CAPZB, RPP21, MRPL34, RPL35, MIS18BP1, ERCC2, SYMPK, GTF3A, PDCD11, GGPS1, SF3B5, RPAP2, EIF1AX, SRP9, MIS12, CDC42, NCAPD2, VPS18, SNU13, UBA1, RBBP6, RNF113A, PDRG1, MEPCE, TOMM22, PHB2, FAU, DYNLRB1, EFL1, NOC3L, ILF3, RBM19, SRP68, OIP5, PAXBP1, COPS5, NAPA, PSMB4, SUGP1, POLR3B, HNRNPL, WDR74, RPL10A, PSMD3, NUF2, POLD2, FNTA, TTC1, POLR3E, TAF10, EIF2B4, RPS13, HNRNPM, CLP1, GRPEL1, CDC16, UTP20, PPAN, BRD4, GPKOW, MED28, XRCC6, KCMF1, EIF4E, PHAX, RBBP4, PSMD14, PPP1R8, NOL9, SNRNP25, RPS14, RBM25, RPL26, TBL3, DDX51, INTS4, ARIH1, GTF2E2, RNGTT, RPL27, TIMM23, ZC3H8, NVL, RPL23A, RPS12, GINS2, AQR, TAF5, SF1, INTS7, TRAPPC5
Column: 12864_2021_8129_MOESM1_ESM.xlsx-ADaM-hgnc_id; 12864_2021_8129_MOESM1_ESM.xlsx-ADaM-ensemble_id

Genes (1423): PPP1CB, NCAPG2, TUBGCP6, FARSB, TAF8, RAMAC, H2BC11, YKT6, LIN52, SART1, NRBP1, NUP155, GTF3C2, RPL21, EXOC1, SMC2, NIP7, RBMXL1, YAE1, THOC3, NUP54, PSMD4, EEF1A1, SPRYD4, BRIX1, OPA1, BANF1, MRPL4, NHP2, NDUFAB1, CDC6, HAPLN2, KIF11, XRCC5, RPS16, DMAP1, EEF1B2, PI4KA, ELP1, PES1, CDK2, CSE1L, NUBP1, MAGOH, UBA52, RPL15, HUWE1, SLU7, RPS19BP1, IPO7, YY1, GAR1, PTPN23, GNL3, TIMM10, LUC7L3, SAP30BP, PPIA, HSPD1, PSMC4, MCM7, TTC1, MRPS16, PSMA3, ERCC2, NDUFAF8, ATP6AP2, PRAC1, RPL5, RPS20, OSTC, INTS2, MAGEA6, TIMELESS, AFG3L2, NUDC, NUF2, METTL3, CENPN, PLK1, ECD, DDB1, ELAC2, COPS8, FNBP4, TIMCC, KAT8, SMG6, SMC5, NOL6, RFC3, DDX21, GTF2F2, CENPA, USPL1, PFDN5, HIRA, LYRM4, ACTL6A, POLR3F, RBM22, HNRNPL, SF3B4, COPS3, SNU13, UBA1, PWP2, ACTR1A, KCMF1, NMD3, MRPL38, PDAP1, TRMT5, NUP214, UTP18, TAF10, WDR46, BOP1, URB2, SMU1, ATP6V0C, NUP88, YBX1, MST1, AIRIM, GTF2F1, UBAP1, SF3A2, SFSWAP, RRP12, TRMT112, DIMT1, RPL7, PFDN2, GTF3C5, CPSF3, MRPL21, RBMX2, MRPS34, IPO9, BYSL, USP5, NOC3L, FAU, IPO11, UQCRH, UTP23, ACIN1, DCLRE1B, EIF4G2, PSMG3, TFRC, SF3A1, H2AC11, NFYC, PRMT1, YTHDC1, GAPDH, RPE, RTCB, STX18, BDP1, MED8, FBL, BORA, UBE2N, CDCA5, CCDC174, RPL27, CTNNBL1, CDK1, SRSF3, SMC3, RUVBL2, SMC1A, COX17, SNRPC, SDHAF2, TAF5, NARS1, FNTB, LSM2, CENATAC, PPAT, U2AF2, OTOP1, CIAPIN1, AURKB, KRR1, CHMP2A, TTK, EXOSC8, POTEI, ROMO1, ATP6V1C1, CENPI, UTP15, RPS2, FOXD4, PSMD6, RBMX, MRPL53, RPAIN, LSM6, MED11, POLR3C, PSMC3, PSMB5, TUBG1, WDR75, GINS3, MED22, SMARCB1, PSMD7, MRPL35, NPLOC4, RPL35A, SRSF11, MOCS3, SUPT6H, GTF2A2, MED7, SRCAP, WNK1, CRIPTO, TAF7, RAD51, RPL19, TP53RK, NAA15, CRCP, AQR, BPTF, COG3, DNM2, WBP1, RPLP1, ARPC3, CWC22, LSM3, RPL3, OSGEP, ZRSR2, PRPF40A, SAMM50, SNF8, RAD9A, IK, RPS6, INCENP, PSMC6, TIMM44, ZNHIT2, MAK16, H2BC9, MPHOSPH10, ATP6V1A, RPL36AL, BIRC5, ATP6V1B2, SMC4, MED31, NSF, MRTO4, KANSL1, PCID2, MYC, PSMA7, RPP30, KPNB1, POLR2B, ZMAT2, EMC3, FEN1, ATP6V0D1, NGDN, DR1, TELO2, EIF4E, RRP9, FCF1, GBF1, BUD13, XRN2, EIF3I, ABCB7, ORC1, DHX33, ESS2, DAD1, ALG1, VARS2, RPL4, RRP15, U2SURP, ATRIP, GABPA, VPS28, VPS72, THOC1, WDR12, RPP14, MED27, PSMC5, TNPO3, SMAGP, WDR3, SCFD1, RRP7A, SRP68, SNW1, TBCE, PAK1IP1, HMGCS1, EIF2S2, IARS1, DNAAF10, PSMA4, DTL, PSMB2, RPS8, SRPRA, NUP205, ISCU, H2AC12, SNRPD2, RBM19, MED14, AQP7, RPL23A, SACM1L, SNRPE, ZMAT5, PABPC1, DCTN6, EEF2KMT, ALG11, PSMA2, NFS1, SURF6, CDC16, RTF1, VPS18, TAMM41, UBL5, XAB2, ZNF559, TUBGCP4, MAD2L1, FARSA, HJURP, POLD3, EIF3F, PSMG4, UXT, GTF2H2, CDC123, NUP62, GEMIN7, TADA2A, SPC25, EAPP, EXOSC9, RAE1, PHAX, GMPS, CDC45, RBM25, RPL12, IPO13, SKP1, EIF2B1, H2BC18, SBDS, HAUS5, PAF1, PNPT1, FAM32A, ACTR6, DDX42, RPS21, RARS1, PDPK1, DDOST, POLA1, NPAT, GTF2E2, PDCD2, GUK1, NUTF2, PSMD11, RAD17, HNRNPC, TMEM258, VPS13D, PPIAL4G, LSG1, CHAF1B, SNRPD3, H2BC13, TXN, SLC25A3, EFTUD2, ETF1, EXOSC5, UTP3, SPDL1, PSMD3, PAXBP1, RPL10A, TICRR, NSA2, PPP1R8, WDR33, RFC2, LSM11, COPE, MCM5, RASA4, PHB1, CLTC, ESF1, ZNF830, DTYMK, TUBGCP5, TGS1, ARL2, BCL2L1, POLR2F, GTF2A1, XRCC6, RBM17, RPN2, KRT8, WDR77, MRPL57, SDE2, NUBP2, WDR43, KARS1, RABGGTA, POLR3A, EIF4A3, MRPS5, UFD1, EFL1, DDX46, H3C8, TPX2, AKIRIN2, MCM3AP, SYS1, YARS1, POP4, VPS25, KIF18A, PRELID1, NDUFB9, RPSA, MFN2, PPIL1, RPL7A, TAF2, RPL6, ARCN1, RPS5, NUDT21, CDCA8, KAT5, EIF3D, TERF1, EIF4B, NCAPD3, PPP1R7, POTEM, TUBGCP3, CARS1, GOSR2, GTF2E1, SPOUT1, ERH, NAA20, CCNB1, CIAO1, RPS4X, TTC4, GRWD1, MRPS10, GEMIN6, MCRS1, CHERP, EIF1AX, TBCC, RPP40, COPS6, GMPPB, POLR2H, MRPS14, CCT5, RAN, SNRPB, BUB3, ANAPC1, GTPBP4, URI1, DDX23, PGD, WASHC2A, SPDYE1, ANKLE2, TFIP11, COG8, PPP1R12A, RBBP8, ZBTB35, POLR1H, ZBTB11, TIMM9, CDC5L, WDR55, POLR3B, NCAPG, SEC13, PRELID3B, SART3, SMNDC1, CD8B, XPO5, PPP1R10, CDC40, AHCY, POP5, UBR4, ALYREF, RPL18A, NFYB, BUD31, EIF3E, DCTN3, RPAP1, DNAJC17, LCE1E, EIF3G, VPS41, H2AC20, HMGCR, H2BC3, RPL36, MCM4, SNRNP35, SF3A3, HAUS4, MMS19, NOL12, UBE2L3, ECT2, CDC7, DPH3, MED20, TOMM22, PCNA, MRPL55, TIMM29, NAA50, CTDP1, TSLIG1, RPL37A, SEC63, WDR18, MED9, RSL1D1, USP10, EIF3B, METTL16, MED28, GEMIN4, CCNH, GINS2, NSL1, PKM, UTP20, RNPS1, DDX49, NDUFS5, BUD23, DDX56, GNL3L, CENPE, TTF2, HTATSF1, DDX20, COPZ1, ATP2A2, SMARCE1, BCAS2, DCTN4, TSEN2, SRP9, SEM1, POLE2, SEC61G, HGS, SEC61A1, H2AC15, RPS15, MLST8, CCNA2, UTP25, PCF11, DPAGT1, HAUS1, RIOK1, ELP2, POLR3H, PRPF19, SLC35B1, CLNS1A, CCAR1, C9orf78, UTP6, DHPS, MED30, COPB1, RRN3, SNRPD1, PRPF31, ZNF574, CTR9, HMGN2, POLR2E, AK6, RPL30, RBM28, PSMB4, GPN2, POLR2D, DONSON, TTI2, PUF60, NUP107, CPSF2, GPR61, PABPN1, CLEC18C, POP7, USP39, CCDC107, ARIH1, CDC26, SNAPC4, RBM8A, RPAP3, ZC3H18, CHMP3, URB1, POLR1C, MAD2L2, TRAIP, CMTR1, TOP3A, MVK, LSM10, LCE2A, TUT1, DHX9, CDC20, XPO1, NOP56, H2BC15, HDAC3, NOL10, RPA2, AHCTF1, LILRA6, EIF1, NOPCHAP1, AFG2A, CCT4, LCE1A, TUBGCP2, COPS5, FNTA, DDX18, PSMD8, PPP1R11, DHX15, RMP64, COPS4, RRM1, MIS18BP1, TXNL4B, H2BC6, HSPE1, CCDC86, GEMIN8, NUDCD3, ZBTB17, WEE1, DDX52, GTF2H2C, NUMA1, NRF1, POLR1A, H3-4, RPF2, SNRPA1, RNF113A, MT1E, CEP192, SSU72, RPA3, SRP14, MAT2A, ISY1, THAP1, SNRNP70, TXNL4A, CLP1, YEATS4, ANAPC11, EXOSC10, CMPK1, H2BC4, GSPT1, NOL11, PPAN, SPC24, STX5, VDAC1, YARS2, HYPK, ACTR8, ACTR10, RPL32, PRC1, THOC2, KNL1, PPA1, ANAPC5, NUP160, PSMD1, DDX47, NUP43, MARS2, UPF1, SHQ1, RBM48, BUB1B, PRPF8, CDT1, TARS1, RPS13, SUPV3L1, TPR, DNMT1, ATP6V1G1, HEATR1, SENP6, POLR3E, CENPK, RTF2, POLR2K, NCAPH, EIF3M, SRP54, MIS18A, ATP5F1D, HARS1, IARS2, SNAPC3, PPIE, PPWD1, PHB2, GPS1, MFAP1, SSRP1, ALDOA, MED21, NUP98, HNRNPH1, NEDD1, NAT10, PSMB7, RBBP4, RPL27A, RNMT, ANAPC2, CCT3, RCC1, SNAPC1, OSBP, RPL10, RPL8, MRPL10, NOL7, SETD1A, DCTN2, PPP2R3C, SNRNP25, LARS1, MRPL43, RPLP0, SUPT16H, RPL18, NVL, DYNC1H1, IFITM3, SRP19, EXOC3, INTS7, TAF1C, PRAMEF18, DENR, SF3B5, ZPR1, H2AC17, RPL28, PFDN6, RPL38, RBM14, RANBP2, SDHC, RPL13, PGS1, GARS1, SF3B3, MRPL27, EXOSC1, CPSF6, EXOSC2, CAPZB, CWF19L2, MARS1, EIF2B3, DNAJC8, NOC2L, EIF6, KLC2, RPP21, SRPRB, GGPS1, VMP1, CHMP4B, DDX55, NCAPD2, HMGA1, ATP5F1B, NELFA, RPS12, PRPF38B, DDX24, LSM7, RPL36A, EIF5A, HAUS8, H2AC16, PTPA, PTCD3, OGT, ATP6V1H, AARS1, POLR2G, KANSL3, FIP1L1, DDX59, ABT1, MZT1, WBP11, LONP1, VCP, HAUS7, RPS23, ATP6AP1, MOB4, DYNLRB1, SNRPF, TIMM13, MDN1, DHX37, FBXO5, NOM1, DHX16, MIS12, PAM16, MRPL41, PWP1, IMP4, GPN1, CDC42, DCTN5, VMA22, MYBBP1A, DDX10, PRP4K, RPS3, TSG101, BANP, ELL, KTI12, FTSJ3, TBCB, MED4, RBM39, PSMB1, ILF3, NOP9, RPL31, SMG5, SNAPC5, POLR3K, RRP1, AAMP, RFT1, TRAPPC8, PLA2G10, COPB2, THOC7, CTU2, WDR5, ICE1, ATP6V1F, RHOQ, DSN1, ELP4, GTF2B, RBM42, TBL3, SNIP1, CCNK, POLR2I, GTF3C4, TCP1, POP1, CSTF1, EXOSC7, SEH1L, CHEK1, RPS9, ZNF207, DHX36, SKA3, RPS27A, PPP1CA, CHD4, UGT1A6, PGAM4, CDC73, DYNC1I2, ARGLU1, PREB, PGAM1, CSNK2B, WARS1, PSMD2, RCL1, RPL26, ZNHIT6, GPKOW, EEF1G, KIN, PSMD12, GFER, DHX8, PRPF38A, CDK7, LSM4, ANAPC4, RAD51C, DDX27, CUL1, RNGTT, POLR1E, CIAO3, HSPA9, SUPT5H, DBR1, RPL37, TRRAP, RACK1, CCT8, LRR1, EXOSC6, SMG1, MMS22L, DDX54, UTP4, CLSPN, PIK3C3, AGAP6, DHDDS, MED6, ELOC, ALG14, SEC16A, CDC27, SUMO2, KIF20A, TONSL, RFC5, ACTG1, EIF2S1, DARS1, EIF5, UBTF, TTF1, SRRT, LTV1, RBBP6, RPL24, DGCR8, MED18, DNAJA3, MRPL49, RABGGTB, CKAP5, PDCD11, NEDD8, H2AX, TBP, HYOU1, RINT1, TMA16, RPA1, PSMD14, RPS29, H3-3B, NUP85, BUB1, FDPS, SRBD1, HCFC1, RSL24D1, TOMM20, COX6A1, NOL9, USP8, SF3B1, RPS10, RPTOR, PPIL2, PPIL4, UBE2I, SON, PRIM1, TPT1, RACGAP1, RPS15A, SPCS2, VPS51, MTREX, CDC37, SRRM1, NOP58, UBA3, USP17L5, PSMA1, LAS1L, C19orf53, ATR, VMA12, PELP1, NAA25, PMPCA, ATP5F1A, BRF2, SS18L2, TSR2, TRNT1, INTS11, TANGO6, NCBP2, RPL34, RPLP2, CHCHD1, ALG2, KRT86, ABCF1, SGO1, MED29, OIP5, MRPL45, DDX51, SNRNP40, TUBA1B, SRP72, POLE, ISCA2, ILF2, TOMM40, SLC9B1, RFC4, DKC1, CEBPZ, YJU2, RPL17, COPG1, GPN3, PDRG1, PDCD7, ERCC3, NPM1, NSMCE3, TBCD, LSM5, ABCE1, ZNF335, DIS3, RNPC3, RRS1, IMP3, EIF2B2, PRPF18, ELP5, PPP1R15B, SRFBP1, RUVBL1, EIF3H, NLE1, NPIPA5, SRSF10, UPF2, EXOSC3, ANAPC10, FSAF1, RPS28, URM1, RPS25, ESPL1, GTF2H1, RPL35, BRD4, MAX, RPL7L1, POLR2L, HINFP, NELFB, DNAJC9, MTOR, RBBP5, CHMP6, CCT6A, GTF3A, PPP4C, SNAPC2, PSMD13, HAUS6, RPS14, NCAPH2, PRMT5, ELP3, EIF2B4, AURKA, NDC80, POLD2, MCM3, NIFK, CCDC59, GNB1L, SPCS3, ATP6V0B, PNO1, H2BC7, MRPS18A, TRIAP1, ISG20L2, HAUS3, TTI1, ACTR2, COQ4, HSPA5, RPN1, CHAF1A, MEPCE, RPL11, SLC39A7, PRPF6, INTS3, BRF1, CPSF1, PISD, PAFAH1B1, NOP53, CPSF4, NOB1, ATP6V1D, PSMC1, LENG8, THG1L, POLR1B, DHX38, CHCHD4, RIOK2, RPS19, UBB, RPL9, PGK1, TIMM23, CINP, UQCRQ, POLA2, ADSL, LETM1, H2AC6, PMF1, RPF1, RBX1, UBE2M, TOP2A, PKMYT1, AATF, SFPQ, TUBB, RNF20, MTPAP, KIF4A, MRPS22, KANSL2, EIF3A, DDX41, H2BC5, MED17, IGBP1, DDX5, INTS5, ELOB, RPL13A, SLC7A6OS, WDR74, ZNF492, LTO1, RPS7, PPP1R2, GGTLC2, TARDBP, DAP3, EIF1AD, RAD51D, NXF1, TRAPPC4, CCT2, RANGAP1, GLE1, ORC6, SASS6, NUP153, GTF3C1, SAE1, RPS11, USP37, TIPIN, SAP18, EIF4G1, EBNA1BP2, HNRNPU, MED26, MCM10, RPP38, NACA, ZNF407, COPA, HNRNPK, ATP1A1, PCBP1, FDX2, NKAP, MRPS21, RABL2A, MCM2, KIF23, MCM6, INTS4, POLR1F, TAF6, CIAO2B, CYCS, GNL2, TAF12, NOLC1, SIN3A, TRAPPC11, NCBP1, PMPCB, EIF2S3, NUP93, NAA10, INTS8, INO80, EIF4A1, EWSR1, METTL14, CDC23, SUGP1, TRAPPC3, NOL8, NUS1, ATP5MF, PLK4, SDHD, RPL14, CDK9, SARS2, PSMA6, CNOT3, USP36, TUBA1C, SBNO1, TEX10, WDR70, MRPL34, RAD21, NUFIP1, SNRPG, SOD1, ZCCHC9, POMP, SYF2, H2AC4, GTF2H4, SRSF1, GEMIN5, AFG2B, PSMA5, WDR7, THOC5, NOP14, SARS1, NOP16, TTC27, ALG13, PSMB3, CENPC, WDR25, POLD1, TAF1, CENPT, CACTIN, DNTTIP2, H3C13, SF1, PFN1, CENPW, DDX11, NUP133, DDX6, SKIC8, TINF2, SRSF2, NAPA, VARS1, MTBP, PHF5A, RPAP2, ATP6V1E1, EXOSC4, HNRNPM, SDAD1, WDHD1, SNRNP27, EP400, CSTF3, YJU2B, TOPBP1, TRAPPC1, TSEN54, ELP6, ARMC7, COPS2, EEF2, BMS1, PSMB6, MASTL, ZC3H8, NRDE2, TAF1B, DUT, GINS4, TRAPPC5, CCT7, TOP1, MRGBP, UBA2, SNRNP200, TFB2M, CRNKL1, SPRTN, WDR82, GINS1, INTS1, PNN, POLR2C, WDR36, SYMPK, SNUPN, YRDC, RPS18, NDUFB3, EIF2B5, SF3B2, RPL23, NOC4L, EMC7, SRSF7, INTS9, TPI1, PCBP2, MNAT1, NOP2, NDOR1, TSR1, PSMC2, CTCF, PLRG1, PRPF4, NUCLEOLIN, NOP10, GTF2H3, PRPF3, CFAP298, VIRMA, RPS24, GRPEL1, UTP11, SMC6
Column: 12864_2021_8129_MOESM1_ESM.xlsx-FiPer_Average-Gene

Paper: PMC8597285 (part 3 of 11)
